Paper: PMC3445665
Source: Rummagene, which extracts columns of genes from supplementary tables. Genes are given as human symbols even where the study used another organism, and not in the table's order.

Column: v1.xml-Table_3-Genea
Genes (6): CACNB2, EPHA5, FGD4, NDRG1, PITPNA, XKR4
